Paper: PMC6537442
Gene lists read by software from the paper's tables and supplementary files (Rummagene). Names were converted to human gene symbols, whatever the organism studied; row order is not kept.

Column: 12885_2019_5731_MOESM5_ESM.docx-0-Gene_Symbol
Caption: quantified with qPCR using miRNA-specific primers in a real-time PCR system as previously described [2**5**]  Table S4. The sequences of primers used in real-time RT-PCR assay. (DOCX 14 kb)
Genes (8): CCND1, MYC, FGF18, TWIST1, BMP4, MMP7, PTEN, CD44
